Paper: PMC9485160 (part 2 of 2)
Gene lists read by software from the paper's tables and supplementary files (Rummagene). Names were converted to human gene symbols, whatever the organism studied; row order is not kept.

Column: 42003_2022_3938_MOESM11_ESM.xlsx-Total_Tcaphi_Dmdlo-gene
Caption: healthy controls, identifying 28 distinct cell types in VL muscle (Fig. 7a, Supplementary Data **9**)  Supplementary Data 9
Genes (629): RPS2, HTATSF1, ATP5IF1, SUB1, CYC1, PRKAB2, BCKDK, ETFB, RPS20, PDHA1, CALM1, SLC25A3, RPL10, RPS15A, COXFA4, CCT7, KIF5B, RPS19, PHLDA3, RPL24, LDHA, DCTN3, POMP, PSMD8, MYL12A, MT-ND5, RPL14, AKR1B1, ABCF1, COA3, CENPB, BAIAP2L1, UBXN6, MSRB2, CCDC69, PRDX5, TIMM8B, ECI1, NUCLEOLIN, RPS23, NANOS1, ARMC9, MPC2, GAPDH, PRDX6, RBX1, ATP5MJ, HSP90AA1, RPL10A, SYNPO, HSPB6, MRPL40, EEF1A1, UBL4A, ATP6V1E1, HSPA2, PSMB5, GADD45GIP1, ZNF853, ARLN, COX6B1, OPTN, EMC6, H4C3, TNNI2, ATP5F1E, NDUFA13, GGACT, MRPS7, SERBP1, HCCS, S100A6, ZNF593, KCNJ11, CIAO2B, VDAC2, RPL28, EIF3I, MAF1, TMEM14C, MT-ND1, NDUFS3, PHB1, MT-ND3, CRYAB, RPS28, DIRAS1, RPL18, RPL35, UBE2M, PSMB6, KPNA4, COX6C, PDE3A, ARL6IP4, ZNHIT1, RPS4Y1, CHCHD10, GSK3A, ATP5ME, ELOB, PLEKHA7, NUCKS1, MYL12B, ZNF703, PGK1, LAMTOR1, NDUFA2, TMA7, RPS25, CHMP2A, ADRM1, DHFR, HBA2, NUDT3, MFN2, NFE2L1, ATP2A1, RPLP2, DDN, COX5A, ATP5MC2, TOMM7, SLCO5A1, HADHA, MAP2K2, ATP5PB, DBI, TPI1, MRPS34, FABP3, TXNRD1, DES, SLN, COL6A2, XPO5, RPSA, NDUFB3, GTF3C6, RAB5IF, SF3B5, POLR2I, RPS16, IMP3, SET, PCBP1, CCNI, CITED4, COX6A2, ZPR1, IDH2, COX7A2, RPL7A, CFD, RPS27A, ALKBH7, UQCR10, TMEM160, RPL7, RPS11, ATP5PD, S100A13, AKT1S1, MAP1LC3B, RPL29, CAPNS1, RAN, CYCS, COX7B, ATP5F1D, RPS14, TSR3, R3HDM4, HSPA1A, ANKRD2, NDUFA3, SELENOK, UBC, SPAG7, COX4I1, RPL34, EIF4B, NDUFV2, ENO3, PKM, XIRP2, CSDE1, FUNDC2, EIF3K, CCDC85B, PPIF, TIMM17B, AK1, UBB, APOBEC2, ZNF358, GPX1, BTF3, RAD23A, CUTA, RPL4, RNF5, UQCRQ, HSPA8, RPL23, GSTO1, FAM89B, NDUFAB1, SUMO3, EMC4, C12orf57, MT-CO3, ANKRD30BL, MDH2, PYGM, TPM1, TNNI1, RPS26, NDUFA8, FAU, DRAP1, EIF1, CMBL, EIF2S2, MT-ATP8, CDV3, FKBP4, RPL38, MRPS2, DDT, GDE1, RPL37A, DYNLL2, MECOM, TIMM10, DLD, MRPL20, HDLBP, MRPS33, TCP1, S100A4, RPL27A, MYL3, CHMP4B, PNRC1, EEF1B2, PRKACA, ISOC2, ATP5PF, C19orf53, RPS9, MRPL36, SELENOW, MGST3, ANAPC11, RAC1, TNNC1, MZT2B, BRK1, SDHA, EID1, NDUFAF3, SMDT1, GATD3, CCDC43, SKP1, HEBP2, TLN1, TPPP3, CKM, ATP6V0D1, ADSS1, RPL36AL, RPL41, GYG1, TOMM22, KCNJ12, TXN2, PPM1G, RPS12, ATP5F1C, TPM3, HINT1, ZNF106, FTH1, TPT1, EPN1, NDUFB11, MYOZ1, MRPS15, SOD2, POLDIP2, AURKAIP1, SRP14, NDRG2, PRDX1, ATP5F1A, GLRX5, SYNM, KDM5B, GPS2, SBDS, MAMDC2, CLTB, NDUFS2, RPL27, OAZ1, FLNC, MTDH, AIP, TAF7, NDUFB9, CNBP, UQCRFS1, RPL36, NDUFS5, CSRP3, COX5B, MAGEF1, NOP53, UQCRC1, YWHAG, MICOS13, PARK7, PSMA7, XIRP1, SMPX, ATP5MK, RNF7, MT-ND6, PEBP1, NRAP, MT-CYB, TSPO, MESP1, SYNPO2, HSP90AB1, TUBA4A, HSPB7, COX17, ASXL2, IL32, ATP5MC3, RPL21, MT-ATP6, TIMM13, CHCHD2, TSSC4, SNRNP25, RPSA2, ATP5MG, CAVIN1, MT-CO1, MT1X, GNAS, TADA2B, MYL11, RPL18A, LAMTOR5, UBXN1, GNA11, MRFAP1, FITM1, TTN, PHYH, HBB, LSM4, RPS13, ZBTB47, C1QBP, MORF4L1, HFM1, ARF1, FXR1, UBA52, DUSP3, SMIM26, NDUFB5, PNKD, MB, SURF6, MT-CO2, FAM50B, UBL5, HJV, AKR7A2, CD63, FTL, NPM1, KLHL40, TPM2, RPL35A, OOEP, PSMC5, BAG1, TCAP, MT2A, RPS15, AP2S1, ST13, CALM3, COX7A1, PDAP1, PPP1R14B, MRPL21, PLAAT3, COX7C, MYH7, GOT2, ROMO1, NDUFS8, RPL15, PPDPFL, ISCU, ADI1, MRPS18B, APOO, SH3BGR, CA3, TNNC2, SEC61G, EDF1, CRAT, HCFC1R1, RPS5, ADIRF, RPS3, RPLP0, CHMP3, CMYA5, DUSP26, ECHS1, RPL13A, PSMD7, RPL22, S100A1, ABHD11, EIF1AY, PUF60, YWHAB, FEM1A, PDK2, ARPC2, MTLN, SOD1, SHISA4, RBM38, POLE3, RPS8, GAMT, POLR2E, FIS1, RPL11, PET100, TRIAP1, KLHL41, LMOD2, ACTN2, PTP4A1, ACAA2, HSPB1, SLC25A4, MT-ND4L, POLR2J, OST4, RRAGA, MYH1, THRA, CCDC28B, TNNT1, COPS9, TLE5, PLEC, LAMTOR4, GNG5, NDUFA1, TRMT112, H1-2, LSM10, RNF187, NDUFB2, VAMP5, SLC25A11, FNDC5, DEXI, RPS4X, HADHB, LGALS1, RPL8, TNNT3, ATP5F1B, RAB1B, HINT3, RPL13, RPL30, ZNF524, TBCB, RPS27, MRPL51, CHCHD1, TUBB, DGCR6L, GPATCH4, GRPEL1, GABARAPL2, YWHAH, TMSB4X, GOLGA4, ALKBH5, NOP10, RTRAF, RPS29, RPS24, PRDX3, PSMC3, MRPL33, MDH1, FHL3, NDUFA5, MT-ND2, ZNF90, BIN1, PACSIN3, C15orf61, GPX4, RNPEPL1, YWHAE, MT-ND4, NDUFS6, PINK1, ATP5MC1, PPP2R1A, RPL32, GUCD1, EEF2, PPP1R1A, H2AJ, IGFBP5, BANF1, RPL6, CCDC124, RPS18, UQCRB, CHCHD3, MYBPC2, MYL6B, MYL2, HMGA1, STUB1, RPS6, PTGES2, UQCRH, COPRS, NDUFB1, DHRS4L2, CDK16, COX8A, SERF2, FHL1, PPDPF, LMOD3, ZMAT2, POP7, RPS7, UQCC3, SYNPO2L, RACK1, COPE, ACTA1, ALDOA, NDUFS7, EEF1D, EIF3G, H2AZ1, MRPL41, GABARAP, YBX1, MYH2, NAA38, CSTB, GPD1, POLR2L, TPRG1L, YBX3, PNPLA6, ENDOG, RPL5, NDUFB4, NDUFC1, NES, NFIX, FKBP3, DMAC1, COQ8A, CFL2, MRPL52, EIF5A, MYL1, SCAND1, LSM3, PHPT1, MKNK2, RPS3A, VIM, GSTP1, S100A10, FKBP8, RPL37, NDUFA6, VDAC1, SPRYD4, RPL23A, MAP3K20, RPA2, KIF1C, NDUFB7, SAP18, CXCL14, PGAM2, TSPYL1, NDUFB10, RPLP1, MRPL14, ECH1, GHITM, FOXO4, HBA1, EEF1A2, RPL19

Column: 42003_2022_3938_MOESM11_ESM.xlsx-Type_II_Tcaphi_Dmdlo-The_following_is_Seurat_Findallmarkers_analysis_of_genes_upregulated_in_Type_II_tcap_relative_to_all_other_myofiber_subclusters
Caption: healthy controls, identifying 28 distinct cell types in VL muscle (Fig. 7a, Supplementary Data **9**)  Supplementary Data 9
Genes (205): NDUFB4, HBA2, RPS18, MB, TCAP, MT-CO2, MYOZ1, LDHA, MYH11, S100A4, RPS11, HINT1, CHCHD10, SLN, TXNRD1, PRDX6, RPL36, COX6B1, RPS29, RPS5, ADSS1, MT-ND4L, RPL36AL, UQCRB, EEF1A2, YBX3, TNNI2, RPL34, MT-CYB, RPL11, ZNF90, RPS7, RPL8, S100A6, AK1, BAIAP2L1, HFM1, TOMM7, UBE2K, MT-ND2, LGALS1, CHCHD2, PSMA7, COX6C, SKP1, FEM1A, RPL21, RPL32, NDUFS6, RPL29, SLC25A3, RPLP1, RACK1, CALM1, CDV3, MT-ND4, SYNPO, RAD23A, RPS24, COX7A1, RPS6, PARK7, IL32, RPL35, HBB, COX7C, COXFA4, NDUFB3, ANKRD30BL, NDUFA1, FAU, RPS16, NDUFS5, CNBP, RPL14, DES, RPLP0, RPL41, RPL23, KIF1C, TNNC2, RPS23, SH3BGR, NDUFB11, SELENOW, RPS25, CYCS, RPL30, ATP5F1D, RPL18, MT-ND6, RPL35A, MT-ATP8, PINK1, YBX1, NDUFB2, RPS19, COX7B, RPS15A, EIF1, TPT1, RPL37A, MT-ND1, UBA52, UQCRQ, PGK1, RPL28, SYNM, GNAS, RPS4X, OOEP, KLHL41, RPS13, PHPT1, ASXL2, UQCRFS1, EIF3K, RPS3, RPS9, PSMB6, GAMT, SOD1, NDUFB9, IDH2, RPL27A, TPI1, LMOD3, MT-CO3, RPL4, APOO, UQCR10, SERF2, UBB, COX5B, ATP5MJ, MYL11, RPL19, PRDX1, APOBEC2, VDAC1, RPL23A, RPS8, SLC25A4, MT-CO1, EID1, ENO3, HSP90AA1, CKM, RPL7A, NDUFB10, MTLN, ACTA1, RPL38, RPL10, ATP5MC3, RPS14, PEBP1, ATP5PF, HSPA8, NDUFAB1, GAPDH, FTH1, ATP5F1E, POLR2L, RPL13, RPL13A, NDUFV2, TPM2, RPL27, S100A1, MYL1, COX6A2, XPO5, EEF2, MT-ND5, BIN1, RPL15, ATP5IF1, ATP5F1B, RPS15, RPL6, RPS2, MT-ATP6, ATP5MC1, OAZ1, MT1X, DHFR, COX4I1, NDUFB7, SRP14, HSP90AB1, ALDOA, RPS12, ELOB, PDE3A, ATP5MC2, RPS27A, CSDE1, HBA1, COX5A, NFIX, ATP5F1A, MDH2, PGAM2, MT-ND3

Column: 42003_2022_3938_MOESM11_ESM.xlsx-Type_II_Tcaphi_Dmdlo-Unnamed_9
Caption: healthy controls, identifying 28 distinct cell types in VL muscle (Fig. 7a, Supplementary Data **9**)  Supplementary Data 9
Genes (224): CRYAB, NDUFB3, PKM, HSPB7, MTLN, SYNPO2, ELOB, EID1, RPL19, NDUFA1, PSMA7, RPS15A, PGAM2, TOMM7, GAMT, ATP5MJ, TNNC2, GAPDH, ATP5IF1, RPS16, MT-ND6, SYNPO, MYH1, HBA2, CKM, RPL7A, MT-ATP6, RPS3, RPL11, TCAP, SERF2, ADSS1, MYBPC2, NDUFB10, RPL34, ZNF90, CHCHD2, EIF3K, MYH2, RPL10, RPS29, HBA1, ATP5F1D, RPL23, RPS11, CNBP, ATP5PF, MT-ND5, RAD23A, MYL12A, MT-ND1, MT-ND3, RPS15, PDE3A, PEBP1, RPS9, HBB, SOD1, FAU, CDV3, RPS2, MT1X, SLC25A3, YBX3, COX6C, MT-ATP8, PHPT1, MT-ND4L, RPL13A, MYL1, RPS18, BIN1, COX7A1, CSDE1, RPL38, UQCRQ, PINK1, UBB, MT-CYB, GNAS, PRDX1, NFIX, SYNM, COX6B1, TNNI2, ASXL2, HFM1, RACK1, RPL32, S100A4, OOEP, MT-CO1, RPS6, UBA52, APOBEC2, LGALS1, ATP5MC3, COX7B, NDUFB2, RPS8, BAIAP2L1, RPS23, NDUFB7, VDAC1, S100A1, RPL29, KLHL41, RPL37A, FTH1, CHCHD10, PRDX6, RPL36, COX7C, MT-CO2, LMOD3, MDH2, S100A6, MT-ND2, EEF1A2, TNNT3, APOO, COX6A2, UBC, RPL21, MYOZ1, YBX1, HSP90AB1, ATP5F1B, NDUFB4, ENO3, CSRP3, RPL18, RPS7, PGK1, PSMB6, RPL23A, UQCR10, ZNF106, IL32, RPL13, RPLP0, CHCHD3, IGFBP5, RPS27A, KIF1C, RPL36AL, TPM2, MYL11, RPS19, OAZ1, RPS13, RPS25, RPL30, TPI1, HINT1, NDUFAB1, ATP5MC1, POLR2L, NDUFS6, LDHA, TXNRD1, SLC25A4, NDUFB9, ALDOA, RPL28, RPL6, CYCS, HSPB1, SKP1, RPS12, RPL35A, XPO5, TPM1, DES, EIF1, RPS24, RPL27A, ANKRD30BL, RPL27, PARK7, UQCRFS1, RPS14, RPL4, RPS5, SRP14, COX5A, EEF2, COX5B, RPL14, UQCRB, COXFA4, SH3BGR, RPL35, CALM1, COX4I1, FLNC, ACTA1, MT-CO3, SLN, RPS4X, NDUFB11, DHFR, XIRP2, CMYA5, IDH2, RPL8, ATP5F1A, FEM1A, SELENOW, AK1, ATP5F1E, PYGM, TPT1, HSPA8, NDUFS5, RPL15, NDUFV2, HSP90AA1, CA3, RPLP1, RPL41, ATP5MC2, MB, MT-ND4

Column: 42003_2022_3938_MOESM11_ESM.xlsx-Type_I_Tcaphi_Dmdlo-Unnamed_9
Caption: healthy controls, identifying 28 distinct cell types in VL muscle (Fig. 7a, Supplementary Data **9**)  Supplementary Data 9
Genes (186): RPL41, MYL1, RPL30, RPL14, NDUFB3, ATP5MC1, MT1X, GAMT, YBX1, RPS8, FLNC, RPL15, RPL38, RPL29, RPL18, KLHL41, MYH7, CRYAB, FABP3, HSPB7, CHCHD10, PACSIN3, COX6B1, ANKRD30BL, RPL7A, MYL3, ATP5F1B, MB, DHFR, COQ8A, ATP5MJ, TNNC2, BAIAP2L1, RPS15, MT-CO3, RPL11, RPL8, PINK1, MYOZ1, COX6A2, CSDE1, GAPDH, ENO3, HSPB1, NDUFS5, RPS19, S100A1, YBX3, HBB, MDH2, TCAP, TPM2, NRAP, RPS23, IL32, RPL19, MGST3, S100A6, UBB, CNBP, MT-ATP6, NDUFS6, HBA2, MT-ND1, ATP2A2, MT-ND5, TPT1, CSRP3, PARK7, HSPA8, COX7A1, CA3, HSP90AB1, SLC25A4, MTLN, COX5B, SYNM, UQCRQ, COXFA4, PGAM2, MYL12A, APOO, SMPX, RPLP0, TOMM7, CKM, GNAS, ATP5MC2, SYNPO, SOD2, PYGM, ECH1, HSP90AA1, RPS27A, CFL2, EIF1, ATP5F1D, PDE3A, LGALS1, MRPL41, NDUFB9, UQCRB, ALDOA, UBC, NDUFB10, EEF2, MT-ND6, MT-ATP8, OAZ1, ATP5MG, COX6C, XIRP2, FTH1, PEBP1, CHCHD2, ATP5F1A, NDUFB11, ATP5MC3, TNNC1, ATP5PF, ACTA1, CYCS, NFE2L1, RPL10, RPS2, ACTN2, RPL35, ATP5F1E, HFM1, RPL32, FAU, TTN, SYNPO2, ZNF106, FHL1, VDAC1, MYL2, TNNT1, MYL6B, IGFBP5, RPL6, IDH2, RPL23A, RPS14, MT-ND3, RPL13, SLN, MT-ND2, TPI1, MDH1, RPS24, SLCO5A1, DES, CHCHD3, SLC25A3, COX4I1, COX5A, ATP5IF1, RPL37A, EEF1A2, ATP5PD, LMOD3, TPM3, AK1, RPLP1, COX7B, HSPB6, MT-ND4L, RPS18, MT-ND4, MT-CO1, UQCR10, NDUFB7, TNNI1, RPS9, TXNRD1, NDUFA1, COX7C, MRPL33, ANKRD2, MT-CO2, NDUFB2, PLEC, RPL4, ETFB, MT-CYB

Column: 42003_2022_3938_MOESM11_ESM.xlsx-myocytes-The_following_is_Seurat_Findallmarkers_analysis_of_genes_upregulated_in_Myocytes_relative_to_all_other_myofiber_subclusters
Caption: healthy controls, identifying 28 distinct cell types in VL muscle (Fig. 7a, Supplementary Data **9**)  Supplementary Data 9
Genes (76): LARGE2, FAM184B, SORBS2, CHRNA1, CDC42EP3, EDIL3, KIAA1671, PTPRD, SH3PXD2A, PLCE1, ABI2, MARCHF1, ITGA9, GALNTL6, PDGFC, SLC44A5, SASH1, CPE, SLC44A2, DMPK, FBXL7, MUSK, MYOF, FST, LTK, EPHA4, PRKD1, RUNX1, MYH8, ANKRD1, LRRK2, ELN, PEX5L, PAMR1, MDM2, DNAH11, VMP1, TENT5A, GALNT17, IGFN1, RAB11FIP3, RAD51B, FAM13C, ADARB1, IFT25, ZEB2, UBC, ITGA3, FRAS1, MCC, ACTC1, LOXL4, HSPG2, DCLK1, CALD1, HMBOX1, TENM2, ANTXR1, RAPH1, SRGAP2, RNLS, EFCAB7, NAV3, ANGPT2, MAST4, RMDN2, SPARC, COL24A1, COBLL1, COL19A1, CILP, COL21A1, KLHL2, CADPS2, TPRG1, SNX7

Column: 42003_2022_3938_MOESM11_ESM.xlsx-myocytes-Unnamed_9
Caption: healthy controls, identifying 28 distinct cell types in VL muscle (Fig. 7a, Supplementary Data **9**)  Supplementary Data 9
Genes (138): NCKAP5, TBC1D19, DNAH11, ITGA9, KCNN3, HSPG2, SLC7A6, KCNQ5, SPARC, ARPP21, RABGAP1L, WWOX, PPM1L, HSPB1, VMP1, RBMS3, PARD3, FST, EPHA4, SNTB1, PRKD1, SLC24A3, INPP4B, ARHGAP24, ENOX1, CDC42EP3, PRUNE2, CPLANE1, LARGE1, MAML2, HMBOX1, ACTC1, MAST4, MUSK, ADAM23, MTSS1, ITGA3, AMOTL1, FAM184B, IGFN1, ASTN2, CELF2, ANKRD1, SLC16A10, NCAM1, EIF4G3, FAM13C, ABI2, TCF4, GALNTL6, CILP, UTRN, SASH1, MYH8, PEX5L, MCC, KIAA1671, LMO7, COBLL1, TRIM55, OSBPL6, SRGAP2, ANGPT2, ELN, FOS, MAGI2, KLHL2, PAM, SLC44A5, PTPRK, SORBS2, TENM2, PDXDC1, ZEB2, ARHGAP28, KLHL29, MARCHF1, CALD1, FRAS1, SYNE1, TP63, ANTXR1, LRRK2, DCLK1, ERBB4, CASQ2, EGR1, CCDC39, PTPRD, LOXL4, EDIL3, TENT5A, MYOF, MACF1, RAD51B, LIMA1, RBFOX1, FBXL7, ANKRD10, WSB1, CPE, MDM2, RAB11FIP3, PDE5A, CADPS2, PAMR1, PDGFC, TPRG1, COL21A1, COL24A1, HECTD4, SNX7, RUNX1, CHRNA1, EPHB1, RNLS, SLC44A2, FLRT2, LTK, RAPH1, CLSTN2, DMPK, NAV3, ADARB1, ZFPM2, REV3L, ZNF385D, PLCE1, LAMA2, COL19A1, GALNT17, GLG1, RMDN2, EFCAB7, RRAD, SH3PXD2A, MYH3, UBC

Column: 42003_2022_3938_MOESM11_ESM.xlsx-Mac_1-Unnamed_0; 42003_2022_3938_MOESM11_ESM.xlsx-Mac_1-gene
Caption: healthy controls, identifying 28 distinct cell types in VL muscle (Fig. 7a, Supplementary Data **9**)  Supplementary Data 9
Genes (68): SCN9A, EPB41L1, NFIA, LSAMP, CPM, MEF2C, SLC9A9, EPS15, CCDC141, NAV2, MAN1A1, MAF, ABCA1, ITSN1, F13A1, LGMN, PDGFC, STAB1, PDE4D, ABCA6, TTN, FRMD4B, HRH1, DAB2, MS4A4A, AFF3, CTSC, WWP1, SIGLEC1, WLS, PLEKHG5, P2RY14, ARHGAP18, ITPR2, RBPJ, MYO5A, SELENOP, IQGAP2, SGMS1, TNS3, STARD13, FGF13, EIF2B5, DNAAF9, DIP2B, MAMDC2, MTSS1, FCGRT, PSD3, RNF150, EMB, ARHGAP24, TNFAIP2, AUTS2, BCAT1, ME1, COLEC12, RGL1, SLC40A1, CD163L1, ATG7, LYVE1, ASAP1, CSF1R, RNASE1, ABCA9, FOXO3, NRP1

Column: 42003_2022_3938_MOESM11_ESM.xlsx-Mac_2-The_following_is_Seurat_Findallmarkers_analysis_of_genes_upregulated_in_Mac_2_relative_to_all_other_macrophage_subclusters; 42003_2022_3938_MOESM11_ESM.xlsx-Mac_2-Unnamed_9
Caption: healthy controls, identifying 28 distinct cell types in VL muscle (Fig. 7a, Supplementary Data **9**)  Supplementary Data 9
Genes (44): ZEB2, DOCK8, VTI1A, IMMP2L, CD74, PTPRE, ATP2B1, CPVL, LRMDA, CHN2, HLA-DRA, DPYD, DOCK2, HLA-DPA1, UVRAG, CCSER1, ARHGAP15, SLC8A1, PTPRC, RTN1, SAMHD1, CYRIB, ANKRD44, ETV6, SLC4A7, CHST11, MARCHF1, XYLT1, AOAH, HLA-DRB5, PLXDC2, USP15, HLA-DPB1, DOCK10, PICALM, CLEC7A, WDFY4, LRP4, FYB1, CARMIL1, HDAC9, SDK1, MBNL1, HLA-DRB1

Column: 42003_2022_3938_MOESM11_ESM.xlsx-Mac_4-The_following_is_Seurat_Findallmarkers_analysis_of_genes_upregulated_in_Mac_4_relative_to_all_other_macrophage_subclusters
Caption: healthy controls, identifying 28 distinct cell types in VL muscle (Fig. 7a, Supplementary Data **9**)  Supplementary Data 9
Genes (75): SAT1, CTSS, HLA-B, VIM, LAPTM5, S100A4, MT-ND4L, MT-ND5, ACTG1, HIF1A, PSAP, MT-CO2, LYZ, RUNX1, FOS, RPLP0, FRMD4A, APLP2, RNASE11, GRN, CD81, RGS1, MT-ATP6, DUSP1, TMSB4X, NAMPT, FTH1, ACTB, TPT1, MERTK, ZSWIM6, HLA-C, MT-CYB, AKAP13, SFMBT2, RPL41, MT-ND4, FOSB, ZFP36L1, RPL13, GAS7, SPP1, MT-CO3, TMSB10, MT-ND3, GPNMB, RPS12, MT-ND1, GNAI2, RPL10, CTSB, B2M, RPS2, RPLP1, ALCAM, KLF6, LGMN, MT-ND2, DOCK4, DHFR, CST3, RPL11, GNAQ, RAB31, EIF4A1, PIK3R5, MAML2, HLA-DRA, MT-CO1, RPL37A, EEF1A1, TYROBP, S100A6, FTL, APOE

Column: 42003_2022_3938_MOESM11_ESM.xlsx-Mac_4-Unnamed_9
Caption: healthy controls, identifying 28 distinct cell types in VL muscle (Fig. 7a, Supplementary Data **9**)  Supplementary Data 9
Genes (80): S100A4, HLA-B, FTL, MT-ATP6, RPS12, MT-ND1, HLA-DPB1, HLA-DRA, RPS2, RPL13, RPLP0, MAML2, TPT1, MERTK, HLA-DRB1, LAPTM5, RPL11, RPL41, DHFR, RPL10, SPP1, MT-CO3, MT-ND2, TMSB10, AKAP13, FRMD4A, GPNMB, RPLP1, HIF1A, CD74, RNASE1, MT-ND4, ALCAM, ACTB, CST3, MT-CO1, CD81, ACTG1, MT-ND3, EEF1A1, B2M, HLA-C, S100A6, APLP2, VIM, APOE, KLF6, DOCK4, RPL37A, MT-ND4L, PIK3R5, TYROBP, RAB31, LGMN, FTH1, MT-CYB, SFMBT2, GNAI2, GAS7, NAMPT, ZSWIM6, GRN, TMSB4X, GNAQ, RGS1, HLA-DPA1, CTSS, SAT1, EIF4A1, CTSB, ZFP36L1, LYZ, FOS, MT-CO2, DUSP1, PSAP, FOSB, RUNX1, MT-ND5, PLXDC2

Column: 42003_2022_3938_MOESM11_ESM.xlsx-tip-like-The_following_is_Seurat_Findallmarkers_analysis_of_genes_upregulated_in_tip-like_relative_to_all_other_endothelial_subclusters
Caption: healthy controls, identifying 28 distinct cell types in VL muscle (Fig. 7a, Supplementary Data **9**)  Supplementary Data 9
Genes (51): MT2A, FABP5, MCC, ADGRF5, NCALD, TCF4, BTNL9, RASGRF2, ITGA6, SEC14L1, HMCN1, ATP2B4, COL4A1, EPB41L2, IGFBP7, AUTS2, RGCC, CXCL12, COL4A2, DACH1, CDH13, CA4, CD36, TPM1, MYO10, CCDC85A, FLT1, ABLIM3, FMO2, A2M, ITGA1, MGLL, RAPGEF2, LNX1, CD300LG, EEPD1, FOXN3, KIAA1217, EMCN, RAPGEF1, PHACTR2, SLC9C1, LAMB1, PRAG1, STXBP6, HIPK2, HLA-B, PLXDC2, CHSY3, NRP1, FABP4

Column: 42003_2022_3938_MOESM11_ESM.xlsx-stalk-like-The_following_is_Seurat_Findallmarkers_analysis_of_genes_upregulated_in_stalk-like_relative_to_all_other_endothelial_subclusters
Caption: healthy controls, identifying 28 distinct cell types in VL muscle (Fig. 7a, Supplementary Data **9**)  Supplementary Data 9
Genes (164): AHNAK, CALCRL, PDLIM5, CELF2, LIMA1, MT-ATP6, CD74, ATP8B1, PGM5, MT-ND2, SEMA6A, BMPR2, CCSER1, ARID1B, PABPC1, PBX1, ACTN1, MYO5C, ADAM15, MMP16, PDIA5, ZFPM2, STOX2, PLAT, TGFBR3, TSHZ2, NUAK1, JAM2, STARD9, SLC8A1, ICA1, ADGRL2, DLG2, SYNE2, TMTC2, EPS8, CYYR1, MT-CYB, PPL, MEF2A, ASAP1, HIPK3, ETV6, MT-ND4, LPCAT4, NALF1, PKP4, CHN1, PLVAP, DOCK4, IL6ST, ADAMTS9, SH3RF3, RPL10, MEOX2, ITPR1, VWF, HEG1, NFAT5, CD34, HSPG2, LHX6, RBM39, IL1R1, ZNF521, ADCY4, DIPK2B, ZFAND3, MT-CO1, NFIB, TPO, LYST, RALGAPA2, MBNL1, ITGB4, CADPS2, HDAC9, PREX2, SNTG2, CLU, APBB2, LRRC1, EVA1C, TACR1, MT-ND1, PRKAG2, MT-ND3, ENTPD1, PTPRB, IMMP2L, AKT3, RASAL2, EPB41L3, AKAP9, MRTFB, FBN1, FOXP1, PIK3C2A, MMP28, EMP1, SPARCL1, ANO2, TMTC1, FRMPD4, CHD9, CEP112, RPS6KA2, EXOC4, ARHGEF3, AQP1, MYH9, SCARB1, MYOF, SLC2A3, NKTR, SUN1, PALLD, TLL1, AFF1, MLPH, DOCK11, ERG, RORA, RASGEF1B, SRSF11, PLCB4, DNM3, FLI1, LIFR, SNED1, ZNF385D, MT-CO3, MYRIP, LDB2, SAT1, RYR3, TGFBR2, DDX17, LRRFIP1, PLEKHA7, RAPGEF3, TFPI, ZBTB20, RAMP3, BACE2, FLNB, WNK1, HIP1, SPNS2, NCOA7, FRMD4B, EBF1, DIAPH2, CPXM2, N4BP2L2, DHFR, CMIP, MAGI1, ACKR1, ADGRG6, NOSTRIN, NPAS3, NPDC1, BNC2

Column: 42003_2022_3938_MOESM11_ESM.xlsx-angiogenic-The_following_is_Seurat_Findallmarkers_analysis_of_genes_upregulated_in_angiogenic_relative_to_all_other_endothelial_subclusters
Caption: healthy controls, identifying 28 distinct cell types in VL muscle (Fig. 7a, Supplementary Data **9**)  Supplementary Data 9
Genes (48): SYT1, AAK1, ITPR2, PODXL, ELMO1, NEBL, TM4SF1, B2M, MCTP1, BMX, CAV1, SEMA3G, LTBP4, MECOM, ELN, ITSN2, IGFBP3, VEGFC, JAG1, MGP, CHRM3, PLPP1, PDCD4, THSD7A, AMD1, PIK3C2B, RBMS3, NAV2, MAP4, SH3RF2, EXT1, PDE4D, CLDN5, ARL15, MAST4, CFH, SULF1, ENPP2, LPCAT2, PTPRG, AOPEP, NKAIN2, ERC1, UTRN, GUCY1A1, EFNB2, PCSK5, VIM

Column: 42003_2022_3938_MOESM11_ESM.xlsx-Pericyte1-The_following_is_Seurat_Findallmarkers_analysis_of_genes_upregulated_in_Pericyte1_relative_to_all_other_smooth_muscle_subclusters
Caption: healthy controls, identifying 28 distinct cell types in VL muscle (Fig. 7a, Supplementary Data **9**)  Supplementary Data 9
Genes (38): PTPRG, INPP4B, FRMD3, PLCL1, PDZD2, PARD3, DLC1, ARL15, RORA, DIAPH2, MEF2A, PRKG1, TSHZ2, ABCC9, EPS8, RBMS3, EGFLAM, CD36, EBF2, ZBTB20, ZEB1, SPTBN1, COL4A2, PDE7B, ARHGAP10, MAML2, SH3RF1, RGS5, PDGFRB, UTRN, MYO1B, CDC42BPA, AUTS2, GUCY1A2, LHFPL6, LDB2, CACNA1C, TCF4

Column: 42003_2022_3938_MOESM11_ESM.xlsx-Pericyte1-Unnamed_9
Caption: healthy controls, identifying 28 distinct cell types in VL muscle (Fig. 7a, Supplementary Data **9**)  Supplementary Data 9
Genes (39): PTPRG, DIAPH2, SH3RF1, UTRN, PLCL1, DLC1, ABCC9, PARD3, FRMD3, MEF2A, ZBTB20, TSHZ2, LDB2, CDC42BPA, COL4A2, CD36, ZEB1, EBF2, EPS8, GUCY1A2, MAML2, CACNA1C, ARL15, PDE7B, LHFPL6, PRKG1, RORA, EBF1, TCF4, MYO1B, RBMS3, ARHGAP10, INPP4B, AUTS2, PDZD2, RGS5, PDGFRB, EGFLAM, SPTBN1

Column: 42003_2022_3938_MOESM11_ESM.xlsx-Vsmc2-The_following_is_Seurat_Findallmarkers_analysis_of_genes_upregulated_in_VSMC2_relative_to_all_other_smooth_muscle_subclusters
Caption: healthy controls, identifying 28 distinct cell types in VL muscle (Fig. 7a, Supplementary Data **9**)  Supplementary Data 9
Genes (25): NTRK2, CCDC3, ITGA8, KCNAB1, RGS6, RCAN2, FRMD4A, DMD, ACTA2, SLC38A11, DGKG, SORBS2, PIP5K1B, PDE3A, RBPMS, TBX2, MYH11, MCAM, PPP1R12B, MYOM1, PLCE1, RYR2, CASQ2, LAMA3, SLC8A1

Column: 42003_2022_3938_MOESM11_ESM.xlsx-Vsmc2-Unnamed_9
Caption: healthy controls, identifying 28 distinct cell types in VL muscle (Fig. 7a, Supplementary Data **9**)  Supplementary Data 9
Genes (27): CCDC3, TBX2, SORBS2, CASQ2, LAMA3, RCAN2, MCAM, DGKG, FRMD4A, PIP5K1B, PDE3A, DMD, RBPMS, MYOM1, RGS6, PLCE1, ITGA8, KCNAB1, SLC8A1, RYR2, NTRK2, SLC38A11, ACTA2, SLIT3, PPP1R12B, IGFBP5, MYH11

Column: 42003_2022_3938_MOESM11_ESM.xlsx-Vsmc1-The_following_is_Seurat_Findallmarkers_analysis_of_genes_upregulated_in_VSMC1_relative_to_all_other_smooth_muscle_subclusters; 42003_2022_3938_MOESM11_ESM.xlsx-Vsmc1-Unnamed_9
Caption: healthy controls, identifying 28 distinct cell types in VL muscle (Fig. 7a, Supplementary Data **9**)  Supplementary Data 9
Genes (27): CFD, CHSY3, SLIT3, GSN, SYTL2, EBF1, TIMP3, ARHGAP15, MT-ND3, NCKAP5, ASAP1, PCDH9, TGFBI, COL1A2, IGFBP5, PEAK1, MT-CO1, COL25A1, ZEB2, ADGRL3, GGT5, COL6A2, IGFBP7, CD44, IMMP2L, COL1A1, CLSTN2
